Paper: PMC8203909
Source: Rummagene, which extracts columns of genes from supplementary tables. Genes are given as human symbols even where the study used another organism, and not in the table's order.

Column: fneur-12-658178.nxml--Gene
Caption: genes involved in their pathogenesis reflects the high complexity of the causative molecular mechanisms (**Table 1**)  Main genetic causes of PENS and related clinical, biochemical/histological/neuroimaging findings and treatmentsMovement disordersSLC2A1TBC1D24ADCY5GCHPARKINKCNA1CACNA1APDHA1/ PDHX/ DLAT (PDH complex)ECHS1HIBCHALDH5A1DARS2Neuromuscular disordersPYGMPFKMCPT2ACADVLHADHA/ HADHBRYR1CHRNECLCN1SCN4ACACN1AS
Genes (18): ACADVL, ADCY5, ALDH5A1, CACNA1A, CHRNE, CLCN1, CPT2, DARS2, ECHS1, GCH1, HIBCH, KCNA1, PFKM, PYGM, RYR1, SCN4A, SLC2A1, TBC1D24
